Paper: PMC11271202
Source: Rummagene, which extracts columns of genes from supplementary tables. Genes are given as human symbols even where the study used another organism, and not in the table's order.

Column: 13046_2024_3134_MOESM1_ESM.docx-1-Gene_Symbol
Genes (49): CALML5, PSMB5, KPRP, DSC3, ALOXE3, SERPINB12, SBSN, LYZ, HSPB1, ENO1, ALOX12B, S100A8, HSPA6, TGM1, TPI1, TMEM33, PRDX2, HSPA8, ALDOA, ALG13, PKM, NCCRP1, SFN, PIP, RPL18, H1-2, H2AC20, ANXA2, HNRNPK, CSTA, CDC5L, CTSD, SERPINB3, POF1B, CST6, PKP1, PRPF19, HSPA5, UBC, LTF, XRCC6, LGALS7, SYPL1, S100A14, H4C1, CASP14, GSDMA, SPRR1B, S100A9

Column: 13046_2024_3134_MOESM1_ESM.docx-3-Primer_names
Genes (10): YTHDC2, IGF2BP1, IGF2BP2, ACTB, WTAP, YTHDF2, YTHDF3, IGF2BP3, ALKBH5, FTO
